Source: Rummagene, which extracts columns of genes from supplementary tables. Genes are given as human symbols even where the study used another organism, and not in the table's order.

Genes (9): ABCB1, ABCC3, COMT, CYP2D6, CYP3A4, CYP3A5, KCNJ6, OPRM1, SLC22A1
Column: cancers-12-01951.nxml--Gene_protein

Paper: PMC7409018
